Paper: PMC12285008
Source: Rummagene, which extracts columns of genes from supplementary tables. Genes are given as human symbols even where the study used another organism, and not in the table's order.

Column: 12943_2025_2392_MOESM8_ESM.xlsx-Site_quant_Normalized-Unnamed_4
Genes (2109): AARS1 AATF ABCA10 ABCA13 ABCE1 ABCF1 ABCF2 ABCF3 ABL2 ABRAXAS1 ACAP2 ACIN1 ACLY ACSF3 ACTA1 ACTB ACTN4 ACTR2 ADAR ADD3 ADISSP ADK ADNP ADNP2 AFDN AGFG1 AGGF1 AHCTF1 AHCY AHCYL1 AHDC1 AHNAK AHSA1 AIP AKAP12 AKAP17A AKAP8 AKAP8L ALDOA ALKBH2 ALKBH5 ALYREF ANAPC1 ANAPC10 ANAPC7 ANKHD1 ANKRD11 ANKRD17 ANKRD30B ANKRD33B ANKZF1 ANLN ANP32A ANP32B ANP32E ANXA6 AP2A1 AP3D1 AP3S1 APBB1IP APEX1 API5 APIP APLF APTX AQR ARCN1 ARF1 ARF6 ARFGAP1 ARFGAP2 ARGLU1 ARHGAP17 ARHGAP27 ARHGAP4 ARHGAP45 ARHGAP5 ARHGDIA ARHGDIB ARHGEF1 ARHGEF18 ARHGEF2 ARHGEF6 ARID1A ARID1B ARID2 ARID3A ARID3B ARID4A ARK2N ARL14EP ARL3 ARL6IP4 ARL6IP5 ARMC1 ARNT2 ARPC1B ARPC2 ARPC4 ARPC5 ARPP19 ARPP21 AS3MT ASAP1 ASCC3 ASNS ASPSCR1 ATAD2 ATAD2B ATAD5 ATF1 ATF2 ATF7 ATF7IP ATG3 ATOX1 ATP5F1A ATP5F1B ATP5F1C ATP5PD ATP5PO ATP6V1B2 ATR ATRIP ATRX ATXN10 ATXN2L ATXN3 ATXN7 ATXN7L3 AURKA BACC1 BACH1 BACH2 BAG2 BAG6 BAHCC1 BAHD1 BARD1 BAZ1A BAZ1B BAZ2A BBX BCCIP BCL11A BCL11B BCL6 BCL7A BCLAF1 BCOR BDP1 BEND3 BEND5 BICRA BLM BLNK BMS1 BNIP2 BOD1L1 BOP1 BPTF BRCA1 BRCC3 BRD2 BRD3 BRD4 BRD7 BRD8 BRD9 BRF1 BRIP1 BRIX1 BRMS1L BRPF1 BTAF1 BTF3 BUD13 BUD23 BUD31 BYSL BZW1 BZW2 C11orf98 C19orf47 C19orf53 C1QBP C1orf174 C1orf35 C1orf52 C5orf24 C9orf40 C9orf78 CAB39 CACNA1A CACYBP CAD CALM3 CALR CAMK2D CAMK2G CAND1 CANX CAP1 CAPG CAPZA1 CAPZB CARMIL2 CARNMT1 CASP3 CASP7 CASP8AP2 CAST CBFA2T3 CBFB CBL CBLL1 CBX1 CBX2 CBX3 CBX5 CBX8 CCAR2 CCDC117 CCDC124 CCDC174 CCDC180 CCDC59 CCDC6 CCDC71 CCDC82 CCDC86 CCN1 CCNA2 CCNH CCNK CCNL2 CCNT1 CCS CCT2 CCT3 CCT4 CCT5 CCT6A CCT7 CCT8 CD2BP2 CDC123 CDC20 CDC37 CDC40 CDC5L CDC73 CDCA2 CDCA5 CDCA7L CDCA8 CDK11A CDK12 CDK13 CDK2 CDK6 CDK7 CDK8 CDKN1C CDKN2AIP CDV3 CDYL CEBPB CEBPZ CELF2 CENATAC CENPC CENPU CEP170 CEP43 CFAP20 CFAP298 CFDP1 CFL1 CGGBP1 CHAF1A CHAF1B CHAMP1 CHD1 CHD1L CHD2 CHD3 CHD4 CHD6 CHD7 CHD8 CHD9 CHERP CHLSN CHMP1B CHMP2A CHMP2B CHMP4B CHMP5 CHORDC1 CHRAC1 CHTF18 CHTOP CIAPIN1 CIRSR CISD2 CIZ1 CKAP5 CKS2 CLASRP CLINT1 CLIP1 CLSPN CLTA CLTB CLTC CMSS1 CMTR1 CNBP CNDP2 CNN2 CNOT1 CNOT12 CNOT2 CNOT3 CNOT6L COASY COIL COPA COPS4 COPS7A COPZ1 CORO1A CORO1C CPNE1 CPSF1 CPSF2 CPSF3 CPSF6 CPSF7 CREB1 CREBBP CRIP1 CRIPT CRKL CRMP1 CRNKL1 CRTC2 CRTC3 CSDE1 CSNK1A1 CSNK2B CSRP1 CSRP2 CSTF3 CTBP2 CTCF CTDP1 CTDSPL2 CTNNBL1 CTR9 CUEDC2 CUL1 CUL3 CUL4A CUL4B CUL5 CUX1 CWC15 CWC22 CWC25 CWC27 CWF19L1 CWF19L2 CXXC1 CXXC5 CYB5R3 CYCS CYFIP1 CYRIB CZIB DAAM1 DAP DARS1 DAXX DAZAP1 DBN1 DBNL DCAF1 DCAF13 DCP2 DCPS DCTN2 DCTPP1 DCUN1D5 DDA1 DDB2 DDHD1 DDT DDX1 DDX10 DDX17 DDX18 DDX20 DDX21 DDX23 DDX24 DDX39A DDX39B DDX3X DDX41 DDX42 DDX43 DDX46 DDX5 DDX50 DDX52 DDX54 DDX56 DDX59 DEK DFFA DGCR8 DHX15 DHX16 DHX36 DHX37 DHX38 DHX8 DHX9 DIAPH1 DIDO1 DIS3 DKC1 DLD DLGAP4 DLGAP5 DMAP1 DNAJA1 DNAJA2 DNAJB1 DNAJC17 DNAJC19 DNAJC8 DNAJC9 DNM1L DNM2 DNMT1 DNMT3A DNTT DNTTIP1 DNTTIP2 DOCK2 DOCK8 DOK3 DOT1L DPF1 DPF2 DPH5 DPP9 DPYSL2 DR1 DRAP1 DRG2 DSN1 DSTN DTL DUS1L DUSP12 DYNC1LI1 DYNLL1 E2F6 EAF1 EAF2 EAPP EBF1 EBNA1BP2 ECH1 ECHDC1 ECI2 ECPAS EDC3 EDC4 EDF1 EEA1 EED EEF1A1 EEF1B2 EEF1D EEF1G EEF2 EEFSEC EFHD2 EHMT1 EHMT2 EIF2A EIF2S2 EIF2S3B EIF3A EIF3B EIF3C EIF3D EIF3E EIF3G EIF3H EIF3J EIF4A1 EIF4A2 EIF4A3 EIF4B EIF4E EIF4EBP1 EIF4G1 EIF4G2 EIF4H EIF5 EIF5A EIF5B ELAVL1 ELK3 ELL ELOF1 EME1 EMG1 EML4 EMSY ENO1 ENSA EP300 EP400 EPB41 EPB41L2 EPC2 EPRS1 EPS15 EPS15L1 ERCC1 ERCC3 ERCC4 ERCC5 ERF ERG ERICH1 ESCO1 ESD ESF1 ESPL1 ESRRA ETF1 ETFB ETV3 EXO1 EXOC2 EXOC8 EXOSC10 EYA3 EZH2 EZR FABP5 FAIM FAM107B FAM111B FAM169A FAM204A FAM32A FAM50A FAM76B FAN1 FANCD2 FANCI FARP1 FARSB FASN FAT4 FAU FBL FBRS FBXL19 FCHSD2 FEN1 FER FERMT3 FH FHIP2A FIGNL1 FIP1L1 FKBP1A FKBP3 FKBP4 FKBP5 FLI1 FLNA FLYWCH2 FMNL1 FNBP1L FNBP4 FOXJ3 FOXK1 FOXK2 FOXN3 FOXO1 FOXP1 FRA10AC1 FRG1 FRYL FSAF1 FTSJ3 FUBP1 FUS FYRD1 GABPA GABPB1 GAK GAPDH GAPVD1 GART GATAD1 GATAD2A GATAD2B GBP1 GCLM GCN1 GDI2 GEMIN5 GIGYF2 GIMAP4 GINS3 GIPC1 GLOD4 GMEB1 GMEB2 GMFB GMFG GMIP GMNN GMPR2 GMPS GNL1 GNL2 GNL3 GOLGA3 GON7 GOPC GPALPP1 GPANK1 GPATCH1 GPATCH11 GPATCH4 GPATCH8 GPKOW GPN1 GPS2 GPSM1 GRK2 GRSF1 GSE1 GSPT2 GTF2B GTF2E1 GTF2E2 GTF2F1 GTF2F2 GTF2H3 GTF2I GTF3C1 GTF3C2 GTF3C4 GTF3C5 GTPBP4 GTSE1 H1-10 H1-2 H1-3 H1-4 H1-5 H1-6 H2AC14 H2AC6 H2AX H2AZ2 H2BC12 H2BC12L H2BC13 H2BC14 H2BC15 H2BC18 H2BC21 H2BC3 H2BC4 H2BC5 H3-3A H3-7 H3C15 H4C1 HABP4 HAT1 HBS1L HCFC1 HCLS1 HDAC1 HDAC2 HDAC4 HDAC5 HDAC6 HDAC7 HDAC9 HDGF HDGFL2 HDIP1 HEATR1 HELLS HEXIM1 HINT1 HIRA HIRIP3 HIVEP2 HJURP HLTF HMBS HMG20A HMG20B HMGA1 HMGB1 HMGB2 HMGB3 HMGN1 HMGN2 HMGN3 HMGN4 HMGN5 HMGXB4 HNRNPA0 HNRNPA1 HNRNPA2B1 HNRNPA3 HNRNPAB HNRNPC HNRNPD HNRNPDL HNRNPF HNRNPH1 HNRNPK HNRNPL HNRNPM HNRNPR HNRNPU HNRNPUL1 HNRNPUL2 HP1BP3 HPF1 HPS4 HSP90AA1 HSP90AB1 HSP90B1 HSPA1B HSPA2 HSPA4 HSPA5 HSPA8 HSPA9 HSPD1 HSPE1 HSPH1 HTATSF1 HUWE1 HYPK IARS1 ICE1 ICE2 IDH2 IFI16 IGBP1 IK IKZF1 IKZF2 IKZF5 ILF2 ILF3 ILKAP IMMT IMP3 IMPDH2 INA INCENP ING3 INIP INO80B INO80D INPP5D INPPL1 INTS1 INTS10 INTS12 INTS15 INTS3 INTS4 INTS6 INTS9 IPO11 IPO5 IPO7 IQGAP1 IRAG2 IRF2 IRF2BP1 IRF2BP2 IRGQ ISG20L2 ISY1 ISYNA1 ITGB3BP ITPK1 IWS1 JADE2 JADE3 JMJD1C JMY JPT1 JPT2 KANSL1 KARS1 KAT14 KAT6A KAT7 KAT8 KATNA1 KBTBD2 KBTBD6 KCNQ4 KDM1A KDM1B KDM2A KDM2B KDM3A KDM3B KDM4A KDM4C KDM5A KDM5C KGD4 KHDC4 KHDRBS1 KHDRBS3 KHSRP KIAA1143 KIAA1958 KIF18A KIF20A KIF20B KIF22 KIF23 KIF2A KIF2C KIF4A KIF5A KIFC1 KIN KMT2A KMT2B KMT2D KMT2E KMT5B KNL1 KNOP1 KPNA1 KPNA2 KPNA3 KPNA4 KPNA6 KPNB1 KRI1 KRR1 L3MBTL2 L3MBTL3 LANCL1 LAP3 LARP1 LARP7 LARS1 LASP1 LAT2 LBR LCN1 LCP1 LDB1 LDHA LDHB LEF1 LEMD3 LENG8 LEO1 LIG1 LIG3 LIG4 LIMA1 LIMD2 LIN37 LIN54 LIN9 LLPH LMNB1 LPP LRCH4 LRIF1 LRRC40 LRRC42 LRRC59 LRRFIP1 LRRTM1 LRWD1 LSM12 LSM14A LSM4 LSM6 LSM7 LTV1 LUC7L2 LYAR LYPLAL1 LYSMD2 MACF1 MACROH2A1 MAD1L1 MAF1 MAFK MAGEB3 MAGOH MAP1S MAP2K3 MAP2K4 MAP2K5 MAP2K6 MAP2K7 MAP3K7 MAP4 MAPKAPK5 MAPRE1 MAPT MARCKSL1 MARK3 MASTL MATR3 MAX MBD1 MBD2 MBD3 MBD4 MBTD1 MCM10 MCM2 MCM3 MCM4 MCRS1 MDC1 MDH1 MDH2 MEAF6 MECOM MECP2 MED1 MED12 MED13L MED17 MED23 MED25 MED27 MED4 MED6 MED8 MEF2C MEF2D MEN1 MEPCE METTL1 METTL14 METTL16 METTL18 METTL3 METTL5 MFAP1 MGA MIDEAS MIER1 MIF MKI67 MLLT1 MNAT1 MOB1A MOB3A MORC2 MORC3 MORF4L1 MORF4L2 MOV10 MPHOSPH10 MPHOSPH6 MPHOSPH8 MPP1 MRE11 MRGBP MRPL40 MRTO4 MSH2 MSH3 MSH6 MSL1 MSL2 MSL3 MSN MTA1 MTA2 MTA3 MTDH MTF2 MTHFD1 MTMR12 MTPN MTREX MVD MXRA7 MYBBP1A MYBL2 MYCBP2 MYG1 MYH7 MYH9 MYL6 MYL6B MYO18A MYO1E MZT2B NACA NACC1 NALCN NAMPT NANS NAP1L1 NAP1L4 NAPG NASP NAT10 NBEAL1 NBN NCAPD2 NCAPG NCAPH NCBP1 NCBP2 NCBP3 NCDN NCK1 NCKAP1L NCOA2 NCOA3 NCOA5 NCOA6 NCOA7 NCOR1 NCOR2 NDC80 NDNF NECAP2 NEDD8 NEK4 NELFA NELFE NFATC2 NFATC2IP NFATC3 NFIC NFIL3 NFIX NFRKB NFX1 NFYA NHEJ1 NHLRC2 NHP2 NIFK NIPBL NKAP NKAPD1 NKRF NKTR NME1 NME2 NMNAT1 NOC2L NOC3L NOC4L NOL10 NOL11 NOL12 NOL6 NOL7 NOL8 NOLC1 NOM1 NONO NOP14 NOP2 NOP56 NOP58 NOP9 NOPCHAP1 NOSIP NPAT NPM1 NRF1 NRGN NRIP1 NSD1 NSD2 NSD3 NSF NSFL1C NSL1 NSMCE2 NSMCE4A NSRP1 NSUN2 NT5DC1 NUB1 NUCB2 NUCKS1 NUCLEOLIN NUDC NUDT21 NUDT5 NUFIP1 NUFIP2 NUMA1 NUP133 NUP153 NUP50 NUP58 NUP98 NUSAP1 NVL NXF1 OBI1 OCIAD1 OGA OGFR OGT OLA1 OR2G3 ORC2 ORC3 ORC4 ORC6 OSBPL11 P4HB PA2G4 PABIR1 PABPC1 PABPC4 PABPN1 PACS1 PAF1 PAFAH1B1 PAGR1 PAICS PAK1IP1 PAK2 PAPOLA PAPOLG PAPSS1 PARD3 PARG PARK7 PARN PARP1 PATZ1 PAXBP1 PAXIP1 PAXX PBK PBRM1 PCBP1 PCBP2 PCF11 PCGF1 PCGF6 PCID2 PCLAF PCLO PCM1 PCMT1 PCNA PCNP PCYT1A PDAP1 PDCD11 PDCD4 PDCD5 PDCL3 PDE12 PDIA3 PDLIM1 PDLIM3 PDLIM7 PDS5A PDS5B PELP1 PES1 PFDN2 PFKL PFKM PFKP PFN1 PGAM1 PGAP1 PGD PGK1 PHACTR4 PHAX PHB1 PHC2 PHC3 PHF10 PHF12 PHF14 PHF2 PHF20L1 PHF21A PHF23 PHF3 PHF5A PHF6 PHF8 PHGDH PHIP PHRF1 PIAS2 PIAS4 PIK3AP1 PINX1 PIP4K2A PIP4K2B PJA2 PKM PKN1 PKN2 PLAA PLCB3 PLEK PLIN3 PLK1 PLPBP PLRG1 PML PMVK PNISR PNKP PNN POGK POGZ POLA1 POLA2 POLB POLD1 POLD2 POLD3 POLDIP3 POLE POLE4 POLK POLR1D POLR1E POLR1F POLR1G POLR2A POLR3E POM121 POP1 POP4 POU2F1 PPAN PPFIA1 PPHLN1 PPIA PPIB PPIE PPIG PPIL2 PPIL4 PPIP5K2 PPM1G PPME1 PPP1CA PPP1CB PPP1CC PPP1R10 PPP1R11 PPP1R12A PPP1R14B PPP1R18 PPP1R2B PPP1R8 PPP2R1A PPP2R2A PPP2R5C PPP2R5D PPP4R3A PPWD1 PQBP1 PRC1 PRCC PRDM2 PRDX1 PRDX6 PRKAA2 PRKAR1A PRKAR2A PRKCSH PRKDC PRKRIP1 PRMT5 PRMT6 PRP4K PRPF18 PRPF19 PRPF3 PRPF31 PRPF38A PRPF38B PRPF4 PRPF40A PRPF6 PRPF8 PRR12 PRR3 PRRC2A PRRC2B PRRC2C PSIP1 PSMA1 PSMA3 PSMA4 PSMA6 PSMA7 PSMB10 PSMB3 PSMB7 PSMC1 PSMC2 PSMC3 PSMC6 PSMD1 PSMD11 PSMD3 PSMD4 PSMD6 PSMD7 PSMD9 PSME1 PSME2 PSME3 PSME3IP1 PSMG1 PSPC1 PTBP1 PTGES3 PTK2B PTMA PTMS PTPN1 PTPN11 PTPN18 PTPN2 PTPN6 PTTG1 PUF60 PUM1 PUM3 PUS7 PWP1 PWP2 PWWP2A PWWP3A PYGL PYM1 QPRT QRICH1 QSER1 RAB3GAP1 RAB3GAP2 RAB7A RABEPK RABGGTB RABL6 RAC1 RAC2 RACGAP1 RACK1 RAD17 RAD18 RAD21 RAD51AP1 RAD54B RAD54L RAG1 RAI1 RALBP1 RALY RAN RANBP1 RANBP2 RANBP3 RANGAP1 RAP1GAP2 RASAL1 RB1 RBBP4 RBBP5 RBBP6 RBBP7 RBL1 RBM10 RBM12B RBM14 RBM15 RBM17 RBM22 RBM25 RBM26 RBM27 RBM28 RBM33 RBM34 RBM39 RBM5 RBM6 RBM8A RBMX RBMX2 RBPJ RCAN2 RCC2 RCOR1 RCOR3 RCSD1 RECQL REPIN1 REPS1 RERE RESF1 RFC1 RFC4 RFX5 RFXAP RGS10 RIC8A RIF1 RIMS3 RIMS4 RIOK1 RLF RMC1 RMI1 RNASEH2A RNASEH2B RNF113A RNF168 RNF169 RNF2 RNF20 RNF213 RNF220 RNF40 RNF7 RNGTT RNMT RNPS1 ROCK1 RP9 RPA1 RPA2 RPAIN RPGRIP1 RPL10 RPL10A RPL11 RPL12 RPL13 RPL13A RPL14 RPL17 RPL18A RPL19 RPL22 RPL23 RPL23A RPL24 RPL26 RPL27 RPL27A RPL28 RPL29 RPL3 RPL30 RPL31 RPL34 RPL35 RPL36 RPL36AL RPL37 RPL37A RPL38 RPL4 RPL5 RPL6 RPL7 RPL7A RPL7L1 RPL8 RPL9 RPLP0 RPLP2 RPN1 RPP30 RPP38 RPRD2 RPS10 RPS11 RPS12 RPS13 RPS14 RPS15 RPS16 RPS17 RPS18 RPS19 RPS19BP1 RPS2 RPS20 RPS21 RPS23 RPS24 RPS25 RPS27 RPS27A RPS28 RPS29 RPS3 RPS3A RPS4X RPS5 RPS6 RPS6KA4 RPS6KB1 RPS7 RPS8 RPS9 RPSA RPUSD2 RREB1 RRN3 RRP1 RRP12 RRP15 RRP1B RRP36 RRP7A RRP8 RRP9 RRS1 RSBN1 RSBN1L RSF1 RSL1D1 RSL24D1 RSRC1 RSRC2 RTEL1 RTF1 RTF2 RUNX1 RUVBL2 RXRB RYBP SAE1 SAFB SAFB2 SAMD1 SAMSN1 SAP130 SAP30 SAP30BP SARNP SART1 SART3 SASH1 SATB1 SBDS SBNO1 SCAF1 SCAF11 SCML2 SCNM1 SDAD1 SDE2 SEC24B SEC31A SELENOH SENP1 SENP3 SENP6 SENP7 SEPTIN2 SEPTIN6 SEPTIN7 SEPTIN9 SERBP1 SERF2 SET SETD1A SETD2 SETDB1 SETMAR SETX SF1 SF3A1 SF3A2 SF3A3 SF3B1 SF3B2 SF3B6 SFMBT1 SFMBT2 SFPQ SFSWAP SH3GL1 SH3GLB2 SH3KBP1 SHC1 SHOC2 SIN3A SIN3B SINHCAF SIRAL1 SIRPA SKA3 SKI SKIL SKP1 SKP2 SLBP SLC22A8 SLC25A3 SLC25A5 SLC27A3 SLC27A4 SLC4A1AP SLC7A6OS SLFN11 SLK SLTM SLU7 SLX9 SMAD4 SMARCA2 SMARCA4 SMARCA5 SMARCAD1 SMARCAL1 SMARCB1 SMARCC1 SMARCC2 SMARCD1 SMARCE1 SMC1A SMC2 SMC3 SMC5 SMC6 SMCHD1 SMN1 SMNDC1 SMPD3 SND1 SNF8 SNRNP200 SNRNP27 SNRNP35 SNRNP40 SNRPA SNRPA1 SNRPB SNRPB2 SNRPC SNRPD2 SNRPD3 SNRPE SNRPG SNU13 SNUPN SNW1 SNX1 SNX17 SNX2 SNX5 SNX6 SOCS5 SON SORBS3 SP2 SP3 SPAG7 SPAST SPATA33 SPEN SPIN1 SPTAN1 SPTBN1 SPTY2D1 SRBD1 SREK1 SRFBP1 SRP14 SRP68 SRPK1 SRRM1 SRRM2 SRRT SRSF1 SRSF10 SRSF11 SRSF2 SRSF4 SRSF5 SRSF6 SRSF7 SS18 SS18L1 SSB SSBP1 SSBP2 SSRP1 ST13 STAG1 STAG2 STAT1 STAT6 STEEP1 STIP1 STK10 STK38 STK39 STMN1 STOML2 STRBP STRN STRN4 STT3B STX5 SUB1 SUDS3 SUGP1 SUGP2 SUMO2 SUMO3 SUPT16H SUPT5H SUZ12 SYF2 SYK SYMPK SYNCRIP SYNRG SZRD1 TAF15 TAF1L TAF2 TAF3 TAF4 TAF7 TAGLN2 TALDO1 TANGO6 TARDBP TASOR TASOR2 TBC1D22A TBC1D22B TBC1D4 TBC1D5 TBCB TBCE TBL1X TCEA1 TCEAL1 TCEAL3 TCEAL4 TCF12 TCF19 TCF20 TCF3 TCOF1 TCP1 TDP1 TERF1 TERF2 TERF2IP TET2 TEX10 TFDP2 TFIP11 TGS1 THAP11 THAP4 THOC2 THRAP3 THUMPD1 THUMPD2 THYN1 TIA1 TICRR TIMELESS TIPIN TK1 TKT TLE1 TLE4 TLE5 TLK2 TLN1 TMA16 TMA7 TMEM230 TMOD3 TMPO TMSB4X TNFAIP3 TOE1 TOP1 TOP2A TOP2B TOPBP1 TOX4 TP53BP1 TP53I11 TPD52L2 TPI1 TPR TPX2 TRA2A TRA2B TRAP1 TRERF1 TRIM22 TRIM24 TRIM25 TRIM28 TRIM33 TRIM37 TRIM5 TRIP12 TRIP4 TRIQK TRIR TRMT1 TRMT10A TRMT1L TRMT6 TRUB1 TSEN54 TSHZ3 TSLIG2 TSLIG3B TSN TSNAX TSPYL5 TSR1 TSSC4 TTC33 TTF1 TUBA1B TUBB TUFM TWF2 TXNDC9 TXNRD1 U2AF1 U2AF2 U2SURP UBA1 UBA2 UBA52 UBAP2 UBAP2L UBASH3B UBE2E1 UBE2E2 UBE2E3 UBE2F UBE2I UBE2M UBE2N UBE2O UBE2T UBE2V2 UBE3A UBE3C UBE4B UBN1 UBN2 UBTF UBXN1 UBXN7 UFC1 UFD1 UGDH UHRF1 UIMC1 UNC119B UNC45A UNG UPF1 UPF2 UPF3A UPF3B URB1 USF1 USP1 USP10 USP13 USP22 USP24 USP3 USP39 USP42 USP47 USP48 USP7 UTP11 UTP14A UTP15 UTP20 UTP23 UTP3 VAPA VAPB VARS1 VAV1 VAV3 VBP1 VCL VCP VCPIP1 VDAC1 VEZF1 VIM VIRMA VPS13C VPS33B VPS4A VPS72 VRK3 VTA1 WAC WAPL WAS WASF2 WBP11 WBP4 WDCP WDHD1 WDR1 WDR12 WDR33 WDR36 WDR37 WDR4 WDR43 WDR44 WDR45B WDR5 WDR70 WDR73 WDR74 WDR76 WDR77 WDR89 WEE1 WIZ WRN WRNIP1 XAB2 XPA XPC XPO5 XPO7 XRCC1 XRCC4 XRCC5 XRCC6 XRN1 XRN2 YARS1 YBX1 YJU2 YJU2B YKT6 YLPM1 YOD1 YTHDC1 YTHDF2 YWHAB YWHAE YWHAG YWHAQ YWHAZ YY1 ZBTB1 ZBTB10 ZBTB21 ZBTB24 ZBTB34 ZBTB40 ZBTB43 ZBTB5 ZBTB7A ZBTB7B ZC3H11A ZC3H13 ZC3H14 ZC3H15 ZC3H18 ZC3H4 ZC3H8 ZC3HAV1 ZC3HC1 ZCCHC8 ZCRB1 ZEB1 ZEB2 ZFAND1 ZFAND3 ZFAND6 ZFC3H1 ZFP90 ZFP91 ZFR ZFY ZFYVE19 ZGPAT ZGRF1 ZHX1 ZHX2 ZHX3 ZKSCAN8 ZMAT2 ZMIZ1 ZMYM2 ZMYM3 ZMYM4 ZMYND8 ZNF143 ZNF146 ZNF148 ZNF174 ZNF202 ZNF207 ZNF217 ZNF219 ZNF22 ZNF24 ZNF280C ZNF280D ZNF281 ZNF292 ZNF3 ZNF318 ZNF326 ZNF362 ZNF397 ZNF423 ZNF451 ZNF48 ZNF512 ZNF512B ZNF516 ZNF572 ZNF581 ZNF592 ZNF598 ZNF608 ZNF609 ZNF611 ZNF615 ZNF616 ZNF618 ZNF638 ZNF639 ZNF644 ZNF672 ZNF687 ZNF691 ZNF706 ZNF718 ZNF740 ZNF787 ZNF800 ZNF830 ZNHIT1 ZRANB2 ZYX
